Gene lists read by software from the paper's tables and supplementary files (Rummagene). Names were converted to human gene symbols, whatever the organism studied; row order is not kept.

Genes (10): CDH1, CTNNB1, ERBB3, FZD7, GRHL2, JAG1, RPL32, SNAI1, VIM, ZEB1
Column: or-48-02-08349.nxml--Gene
Caption: 45 cycles of denaturation at 95°C for 15 sec; annealing/extension is shown in the **table I**  Reverse transcription-quantitative PCR analysis of epithelial-mesenchymal transition-associated genesGRHL2CDH1FZD7JAG1ERBB3CTNNB1SNAI1ZEB1VIMRPL32

Paper: PMC9245073
